Paper: PMC3942516
Gene lists read by software from the paper's tables and supplementary files (Rummagene). Names were converted to human gene symbols, whatever the organism studied; row order is not kept.

Column: 2040-2392-5-13.pdf-12-Gene_at_suggestive
Genes (5): AFDN, EBF2, NFIA, NRG1, SYNPO2

Column: 2040-2392-5-13-S2.pdf-0-170000000
Caption: multiplex families (n = 847) identified four genomic regions with a peak LOD score ≥**2**  Additional file 2: Figure S1Linkage observed at suggestive threshold in both stage 1 and combined samples. Regions of suggestive linkage (logarithm of odds (LOD) >2.2) observed in both the full sample (ALL) from stage 1 and combined stage analyses. A) 6q27, B) 8q13.2-3; for each, top: linkage across full chromosome from all stage 1 family groups; middle: linkage from stage 1 (solid line) and combined samples (dashed line) and association signal from transmission disequilibrium test (TDT) in all combined stage families (black dots, EMP1 is empirical P-value from TDT) across 2-LOD interval from peak LOD; bottom: RefSeq gene alignment in 2-LOD interval  Click here for file
Genes (5): DLL1, DYNLT2, ERMARD, FAM120B, PSMB1
